Paper: PMC9014386 (part 4 of 4)
Gene lists read by software from the paper's tables and supplementary files (Rummagene). Names were converted to human gene symbols, whatever the organism studied; row order is not kept.

Column: mmc3.xlsx-VEP_annotation-Unnamed_11
Caption: and small insertions/deletions (indels) in 32 tumor samples from 22 patients with patient-matched controls (**Table S2**)  Table S2. Somatic SNVs and indels, related to Figure 1
Genes (2400): LRRC3, PITHD1, NAV2, RREB1, CARD14, DENND2B, PKP1, PTPN21, ATG7, CYP3A43, PRRC2C, CPTP, ARAP3, PTPRM, KIAA0408, SLC22A11, PPARA, HERC6, CDK5R1, ZAN, RALGAPA2, WASF1, PLEKHA1, DNAJB7, SLC45A3, DCP2, ADCK1, NR2C2AP, L1CAM, PPM1N, ZACN, FBN2, SYNJ2, CA10, CEP295, FAM120C, PTPRO, ZNF347, TM7SF3, MED16, TBC1D12, PLEKHA7, HFM1, HOATZ, PTPN1, SMURF2, BPTF, NUP98, RIMS2, ADAM20, DMXL1, SSH2, ANKRD12, EIF3L, C1orf56, COL6A5, FBXW2, IP6K3, SH3GLB2, FLVCR2, DPAGT1, CBLN4, TTLL1, HMGCS1, SHROOM2, SCN9A, MDP1, BACH2, AMPD2, EBF2, ST7, KPNA7, SF3B3, ZDHHC8, ZNF573, LMLN, PIEZO2, PPP2R1A, TANC1, TBK1, DNAJB1, MYH7B, COL4A1, SPPL2C, CEP170B, ESYT1, ICAM1, KEAP1, CDX2, SYNE1, SUCNR1, PTPN18, HSPH1, DGKD, OR51I2, NASP, ARHGEF40, ZNF485, LIN54, LCN9, TTLL5, PLEC, ENTPD4, CTTNBP2, ERICH5, CNTRL, CFAP96, RPGRIP1L, YJEFN3, SLC1A5, WDR17, HIRIP3, INPP5F, ZNF560, KDM2A, DMD, NFATC1, CBX5, CAPNS2, DIPK2A, VAV3, PCDHGB7, OXNAD1, STAG3, KIF19, PLD1, PEPD, EML4, HTT, SH2B3, KRTAP13-3, ZNF653, CEP162, IL22RA2, SLC18A2, UBXN2B, FXR2, HIPK4, TUBGCP3, TMEM97, CASKIN1, PDCD11, TSGA10, SRPRA, CLASP2, PARP4, ISG20, ZSCAN2, TANC2, SMPD2, CWF19L2, HSF1, PTEN, KYNU, SEZ6, N4BP3, PANK4, LRRK2, ZNHIT2, SSH1, MBD2, BTD, PEX14, ACSBG1, AGXT2, SLC5A7, MACROD2, PLEKHH2, OR51B4, RBM12, PTPRB, CD320, SLC13A4, MPDZ, ZNF804B, DSCAM, MICAL3, GALNT4, FNIP1, MT1F, RTL9, VSIR, ROCK1, CIT, TAS2R5, CRTAP, MTERF1, CIB3, EIF1AD, WFDC11, LRRC31, ARFGEF1, ENO1, LARS2, LAMC1, TMEM120B, MYH7, CST3, UNKL, SLC27A3, MCFD2, ERV3-1, IPO11, LMTK2, GDPGP1, WDR26, SCYL3, MYH2, ZFPL1, CACNG6, LRRC34, CPT1B, PABIR2, SLIT3, UNC79, ATG4C, AACS, ARHGEF11, IRX3, PEBP4, SUPT5H, AHNAK, SYDE2, NELFCD, ARFGEF3, NUP88, PTGR1, CALY, FERRY3, PPFIA1, CILK1, RBFOX3, SPEN, HROB, NR1D2, TMED3, MCC, SLC6A8, CLEC14A, KCNU1, TXNDC5, PRKCSH, COQ8B, IRS2, PHRF1, DNAJB2, NDUFAF7, DST, PHYHIPL, WHAMM, ABCC9, LHX2, CTNND1, BRAP, TIMD4, SHC2, SCAF11, LMO7, NAA25, KRT13, GCC2, LAX1, DENND4A, ASL, DENND1A, SDSL, ARMC9, SETDB1, VPS72, NLRP3, ENPP1, TNK2, PPP1R12B, ABCG8, PRRC2A, ESCO1, LACTB, CADPS2, BYSL, KLK8, TGFBR2, FRY, HUS1, DOCK4, TEP1, SSB, RAPH1, SEPTIN4, OR6C70, LRIG3, ZFYVE28, POU2F1, EYS, ATG16L2, SMIM11, AUNIP, NLRC4, EFCAB5, LYSMD1, ELAPOR1, USP53, METRNL, SIDT1, CLIP2, CNNM3, GGA3, CCDC88C, PIK3CA, SLC25A44, ALPK1, MNMIP1, NQO2, MAP1A, IGFBPL1, SLC10A3, WNK3, LVRN, ZZZ3, OGT, RPRD2, ZNF574, ZER1, GRIA1, RASGRF1, MCTP2, CYBC1, MYEOV, MBNL2, KMT2E, ZFHX3, AGTPBP1, CTNNA2, DAOA, VARS1, CNR1, FBXO8, KCNG1, ADAMTS1, NSMAF, INPP5K, FBXW7, ZNF398, SLC34A3, IRS1, KIF18B, ROPN1L, RPUSD1, DDX1, HCRTR1, CHMP1A, RIF1, SEPTIN1, GIMAP5, MYO10, LPIN3, APOL4, MEIS2, DAAM1, NUB1, ABCC6, GABRB2, ZNF215, TMEM156, MPC2, HGS, AK9, ANO8, SSUH2, AP4M1, SYNGAP1, KIFAP3, PRPF40B, TAF1C, CEP68, TWF2, ZNF708, NUCB2, RRP36, HNF1A, NPR2, NBR1, PSMD7, PRLHR, FAM216A, AMOTL1, IFT81, SH3GL2, CYP2B6, SLC22A13, SLC33A2, SMARCA4, GUCA2A, ATP7B, CKS1B, RECQL5, EXOSC9, RASGRP1, ZNF683, NRCAM, NPC1, BIVM, DHX16, PWWP3B, MED14, NWD2, TENM3, RAD54B, RIOX2, TRPV2, ARHGEF3, SLC4A1AP, OPLAH, MATK, PRKRA, FAM184A, ZNF473, CERS5, RELT, NSMF, FHOD3, CDC42BPG, DPH1, ACSBG2, GMDS, CDK19, TMEM132A, NLN, SYNE2, ZFAT, RCHY1, PPFIA2, CAPS, SEC14L6, FBXO34, AREL1, CTSC, BCL6, PITPNM2, BLM, TRIM36, CTNS, ITPR1, BGLAP, CFAP54, COLEC12, FAM149B1, PPARGC1B, ZNF469, RIMS4, NME7, DNAH2, NFAT5, SLC7A11, NUDT14, CXXC5, WIPI1, B3GNT8, PHC1, TIPE3, NPAS2, PRSS48, SCN3A, PCDH9, HRC, SNUPN, ITGA2, PCDHB3, TFAP4, PTGFRN, FAT2, NOP56, SRI, CAPN3, PCM1, ADAMTS20, ACSF2, NDUFAF6, DNAH6, LY75, OBSL1, KIF1C, PSME4, INO80D, PHC3, ITPRID2, RBM12B, NOXA1, CHD1, FLCN, SOWAHA, SGSH, PARP14, EIF4G3, GJC2, P4HTM, TMED9, SPAG8, NAPEPLD, CYSTM1, C2orf78, C22orf23, DAPK2, WIZ, GOLGA6L2, KRT5, NFRKB, SACK1E, RCL1, ACBD7, ERRFI1, AP3S1, TTC31, MYT1L, SFTPB, PLCB3, RAPGEF5, VIPR1, MAGI2, HIVEP1, TMEM63A, ALK, ARHGAP6, SPTBN5, TAOK2, PTCHD3, METTL9, PFKFB1, GSG1L2, SDK2, ITGB6, FCRL3, PPP1R3G, SLC9D1, FNDC3B, HS2ST1, POLA1, EHMT1, TBC1D22A, GSK3A, NIPBL, ZDHHC6, GRID2, MIOX, FRZB, CCDC40, ERCC4, RAB3GAP2, MYH3, GANC, CAMTA2, NUP205, TRMT61B, LIG1, NLRP14, TMEM229A, ZNF490, RIC1, HSP90AA1, CCDC93, CSMD3, TEX15, PPRC1, COPB2, ZNF646, GAREM1, FANCF, AR, SEMA6D, SHB, FMO4, MYO16, CNTN5, TNRC6A, CFLAR, GOLGA5, SMAD6, C12orf42, DNAH3, RASEF, EHBP1L1, EP400, KIAA0232, FRMD3, AFP, NHLRC2, DOP1A, HTRA1, NAB1, PSEN1, NSUN3, ZC3HAV1, IAH1, P2RY2, HYCC1, PRDM10, PDE6H, SLC35G2, MAGI1, INTS7, SP100, TTC7A, CASR, ZNF133, APBA2, CD248, STK39, RPH3A, MAP4, SECISBP2L, WDR64, GRM8, GRIK5, NGEF, MUC16, CNGA1, TDRD15, MAK, EXTL3, TPP1, MRNIP, SLC35D1, SPATA31H1, KALRN, TSC22D1, ITGA8, SUCO, PPFIBP1, GFPT2, NOC4L, SPTAN1, CARMIL2, NEIL3, PSD4, RAB8A, TTC7B, SETD2, SPECC1L, PCDHGB3, RAP1GAP2, CADM1, CAPN11, UNC13A, TTN, RELL2, LAG3, SSC4D, RAB11FIP1, BMS1, HDLBP, ABCD2, MYL6B, CARD10, KMT2D, RCOR1, TNXB, TPTE2, PSMB4, TRAFD1, CYBB, CAPN7, GIGYF1, CARD11, MCM3AP, EML5, KIF20B, SLC25A39, NPHS1, HPSE, GIPC1, ARID2, SKIC3, DGKB, VCAN, CLMN, CDT1, MISP3, ZNF74, ARHGAP26, RAD21L1, PPM1D, SGSM2, SI, HHLA1, ST7L, CLASRP, EPHA3, RHOU, CLMP, ZNHIT6, BSX, ATXN2L, LRCH4, FICD, EPN3, ZCCHC14, RHOA, FGL1, MUC19, DNAH1, INTU, SERPINB5, LGI1, AP4B1, CYB5R2, DUSP2, DYNC2H1, IGF2R, IL10RB, LAMB4, PRUNE1, DRGX, HAND2, PPP1R37, SNAP25, NPFFR2, DOCK8, CCPG1, TYW3, NAA80, AHR, LAT2, SMURF1, PABPN1, CNTNAP1, LRP8, LZTS1, CYP4X1, RTTN, SCARB2, TIMM21, MIOS, PGLYRP2, MCM10, FKBPL, HAS2, GALNT17, APMAP, KCNK5, KLF8, IFT54, ZNF266, NHSL1, DNAJA1, SLU7, CEBPE, OTUD3, MKS1, MYOM2, ABCA2, EPG5, SVEP1, POLN, KCTD2, USP4, TSPEAR, JHY, PRG4, FUT8, TMC3, PCLO, RALYL, GLG1, LONP1, IPO5, OR4D5, DENND1C, PCDH19, MAP3K1, GLB1L3, FTSJ3, COL5A1, MED12L, ABCA9, DEUP1, FAM186A, IDH2, GALR1, BRD10, DCHS2, AMACR, C1R, TTBK1, WDFY4, FN3KRP, CLEC11A, ENTPD5, JAK1, GCN1, CDCA7L, ACVR1C, MAPDA, NIP7, ADGRL3, SYTL2, PATJ, OR2A2, TAF4, SMG7, ZNF695, TMEM62, VCP, CTCF, GIGYF2, EGFR, PLXND1, CDYL2, DDX4, ANK2, PTPRZ1, DCT, VMP1, HYAL3, PARK7, CHD4, BIRC6, KLF12, MAMLD1, AKT3, ASCC2, COL12A1, LIN52, NUP153, UNK, PPP5C, RNASE9, POMT2, KIF4A, SF3B2, RAB11FIP3, SEMA5B, ITGAE, CHEK2, ADAM11, F8, NUMBL, COG7, TMEM179B, WDR62, NKD1, LCP2, TRAPPC10, RASGRP3, RECK, RGS12, ZNF615, TP53, IL17RE, TCAIM, KCND1, ANXA4, ADCY10, C6orf47, GSTO2, FYTTD1, MARCHF2, TOP3B, CNOT11, BRD9, CD44, PMPCA, NLRP12, LPCAT3, CACNA2D3, OBSCN, CLTA, RDH14, CASD1, MUC17, ERMP1, RIMBP2, ATP1A4, TDRD7, MYO1B, ARRDC5, RC3H1, ZNF534, NPAS1, NKX6-3, FKBP1B, GIMAP8, TMEM132B, SOCS2, KANK2, DNTTIP1, ZFHX2, CYP8B1, SMYD1, DLEC1, RALGAPB, PHTF2, PFAS, NHSL2, NODAL, KLHL40, VPS37B, ARHGEF10, COL1A1, MYLIP, AKAP8, MMACHC, COL4A3, MMP19, FAM221B, GPATCH2, GRAP2, ACVR2A, INSYN2A, ADAMTSL4, ORC6, BEST3, B4GALNT4, NDUFAF5, ZNF326, CCDC57, SLC11A2, MRO, TBC1D26, PTPRG, SEMA3A, SMAD7, CBL, SUCLG2, SLC36A3, DIDO1, LCMT1, FBXL4, GPR132, GRIK1, ATXN7L3, GPR17, GPR82, NOL9, PLCH1, ARHGEF7, ARL5C, CLK3, MYO9B, CDAN1, PLCL1, TSSK4, TMEM160, ZNF860, SMC3, FANCG, TENT5B, AP1G2, RBM6, AJUBA, RTRAF, PNPLA6, WDPCP, PDCD7, KANSL1L, FAM174B, ABCC10, STK38L, TYROBP, ARHGEF25, KCNT1, NUDT9, PPP1R9B, CDH23, PRR12, ZRANB1, SLC43A2, SRP68, TRIO, CPSF2, ANAPC1, CENPS-CORT, UNC13B, NNMT, CMYA5, TP63, SNX6, STARD9, IRF3, FOXJ2, DOHH, RNF222, SLCO4C1, EFS, CD40LG, PIGO, AVPR2, PSD3, NAT8, SPG11, DYNC1H1, ANKRD66, ZNF831, PGAP6, NBEA, BOD1L1, KATNAL1, FRMD4A, COP1, NKTR, ECSIT, MEGF11, ASS1, ADAM10, REX1BD, USP42, ANKRD53, GASK1B, LRRC8D, ZNF618, LZTS2, ARHGEF33, BRCA1, MYB, DGKI, OLFM2, FAM171A1, ZYG11A, AMER2, CPS1, CASC3, ZCCHC2, CAPN12, U2SURP, AP3B1, TCEAL3, LLGL2, DIAPH1, RPRM, TBL1XR1, PKD1, RMND1, PROCA1, MYG1, CHST9, EIF4EBP1, SEZ6L2, LDHD, GRB14, HELZ2, SCAPER, PIBF1, VWF, NES, SH3RF2, RNPEP, ATP8A2, FMNL2, CUTC, APLP2, CIMIP6, DOC2A, BIVM-ERCC5, EMID1, OTOF, PGM3, KIAA1614, CASKIN2, OLFM1, CTDSP2, COL5A3, PCCA, PLOD2, NDC1, UTP20, ATP11B, DEMA1, TRAPPC12, FAM178B, TESK1, CLK2, KIF26B, SLC38A5, THBD, IL1RAP, PGCKA1, CDON, SCAF1, PFKFB2, TNNI3K, ZNF142, PLA2G4C, EHF, FBXL13, CEP350, KRT4, GPR75, C9orf43, AGO1, IFI44, POFUT2, PPARGC1A, MTRR, SRSF11, VWA3B, RPUSD3, UBE4B, PPCS, ZFR, BCORL1, YLPM1, KMT2A, ZNF76, FMN2, GNPNAT1, ATG4D, ZBTB11, CDKL3, DNASE2B, RAI1, LOXL4, TFCP2L1, RBBP8NL, CTPS2, SLC8A3, PPP1R9A, RTN4, NPAS3, C1orf94, SH2D4B, ATG9A, PPP3CC, URM1, PLCZ1, OR2A5, OR6C2, AFG2B, CATSPERH, RNF139, EIF2AK3, SCPEP1, DAB2IP, GBA1, ACSM3, MYO15A, ELP5, MAGEA11, PLCH2, GOLGB1, SIK2, SOCS1, CCM2L, LYZL4, CENPE, KIF16B, ABHD15, AHCY, ZNF792, CDK18, SACK1A, RFX3, GBP4, HID1, PROSER3, UBXN11, FAM47C, UXS1, LFNG, PARP6, DCUN1D4, CECR2, SREBF2, DPH5, CFAP57, CAND1, PRKAR2B, GBP2, NAALADL2, EIF4G2, PCDHB11, DCAF4, COL4A2, MT2A, ZMAT3, E2F8, DRD4, KCTD16, THBS1, IFIT1, SERHL2, MYCN, IFNA2, THNSL2, DBNDD2, ACSL5, TMEM131L, SMG1, MECOM, MME, IGSF10, XPC, ZC3H7A, IRF4, ESYT2, DRD1, BSCL2, GALNT12, SERPINB8, TFPT, CRY2, VAV2, MON2, MYO7B, PREPL, PAM, UBA3, ADAMTS10, METTL27, POGLUT3, TMEM87A, POGZ, RAB37, NSUN7, SORCS3, HABP4, PPIF, TRA2A, NUCLEOLIN, HYLS1, CCS, ADCY2, NFS1, A2ML1, FAT3, ATF2, PDZD11, POU3F1, ZNF235, KASH5, GPBP1L1, FIG4, BBS9, MTG2, CCHCR1, ARSD, BSN, KDM1B, CERKL, MMP2, SNX29, ZMYND12, CABP4, ASPM, ABCD3, COL4A4, SEC23B, GDF15, C19orf53, NRP1, KLHL11, KNL1, AFTPH, ZNF583, PADI2, SOBP, CRYBA1, NXN, BLTP1, MYH1, HECTD4, XYLB, RASSF8, C6, PGM1, MINK1, RCBTB2, SLC45A4, SLC47A2, KAT6A, SERP1, ESR2, SPCS2, ZNF182, PEX6, LILRA5, BTBD3, TMEM235, REPS2, LAPTM4B, CPA2, DENND4C, ZC3H6, TRMT44, LRRIQ1, JADE2, GPR135, ATL2, ADGRB3, FASTKD5, PTPN23, DOCK7, SMARCC1, EPS8L2, CEP78, APPL1, SEC24B, PCDH15, KHDC3L, NCOR1, PPP1R15B, DAAM2, HUWE1, SYNM, NBEAL1, NCKAP1L, APOBEC1, LRFN3, LRRD1, KLF3, GNAQ, GPC4, ACADSB, AP3D1, KLHL2, EI24, UBA5, MTERF4, PABPC1, UHRF2, GOLM1, CDK12, TJP1, POLD4, A2M, OSBPL6, CYP27A1, PLCD4, EPHA4, ZBTB44, GFOD1, KMT5A, WNT2, GEMIN5, DCBLD1, DAG1, PLBD1, DDX60, VPS26C, MISP, ADAR, BEND7, COL18A1, ANKRD26, C3orf49, TTLL11, ALOXE3, DDX54, POC5, ATP2B4, ZNF782, SLC35F3, ATP4A, INPP4B, ZNF875, CELSR2, PLEKHG4, TBC1D30, PRR36, GIT2, CAMTA1, PSMB10, BTAF1, USP21, DZIP1, TCTN1, ABCC3, MUC7, MAP2K7, P4HA3, TIPRL, ZNF551, PODXL, GRM4, NUCB1, CNOT10, CRISPLD2, ITPR2, AARS2, CORO1B, CCM2, TBC1D4, TAF7L, MLXIP, ZNF707, ADGB, USP44, SLC43A1, PRELID1, DSC1, SCN1A, TSNARE1, RNF123, PASK, SUGCT, GSK3B, PAPPA, PARD3B, C2CD5, KLHL18, TBL3, SKIC2, EVPL, JAG2, OPTN, MYLK, MEI1, TTBK2, CCDC154, BICD1, ATXN7L3B, SALL4, OSBPL1A, PWP1, SIN3A, SYNCRIP, POLR2A, LSM14B, ADAM29, EIF2AK2, DCTN2, SMARCC2, RBM34, HEMK1, LEKR1, SPIRE1, HIVEP2, ATP23, DYNC2I1, USP47, WDR75, TRPA1, CD300LG, TRRAP, NDUFA13, DCAF7, ZNF281, BEST2, OR2AT4, KMT2C, ZDHHC1, GBGT1, SACK1D, CHD3, ALCAM, FAABTP, DCAF15, ATXN3, NOTCH1, VPS13A, MAP2, CELF2, NTRK2, NOTCH4, ZSWIM6, FAXC, ZNF320, PKD1L1, ILK, FSIP1, ECPAS, TMEM63B, OR1N2, TRIM14, DCTN1, BEST4, ARHGEF37, DHX38, TDRD5, AASS, IL22RA1, VPS26A, ME1, APCS, KCNA6, ZCCHC8, ZNF544, HERC1, TMCC1, ITPKA, FEZF1, UBL3, DTL, AKAP13, TLDC2, ZBTB7A, MUC2, STK11IP, TLE6, ZNF140, CDCP1, MDN1, ARMCX1, ARMCX4, ATRX, NOCT, HECW2, HNF4A, PBXIP1, PGAP4, USB1, QARS1, PRDX5, PUM2, EXOSC8, ZNF444, INTS6L, WDR48, CFAP97D1, ADAM18, VEGFB, NPEPPS, TIAM1, RBBP8, KIF21A, MROH2A, IRF2BPL, LRIT2, ZC3H11A, TINF2, ATP8B1, ADGRL2, CNBP, CEACAM18, KLC2, TET2, PIK3C3, ANKRD13D, NOP9, FEZ2, IST1, CEP192, BLVRA, ZNF563, ADAMTSL3, CTC1, PALB2, MYL5, CLEC12B, C8G, AGPS, SPACA3, ZSCAN9, LAMA5, XRN1, SP4, PNCK, NUP210, CGRRF1, TTC21B, GNAS, MT1E, HLA-DQA1, PEX1, PNISR, MUC12, ABCB9, HNRNPM, KIDINS220, QRICH2, NDUFV2, TM6SF2, COL4A6, ABHD11, ANKRD17, USF3, CDC42BPA, RNF212, VWA3A, UGGT1, NCAPH, DMRT3, RESF1, DUSP10, EPB42, ZNF559, STAT2, ITGA7, SECISBP2, ABCD1, TASOR2, CTSD, CAMK2B, ZNF407, RPUSD4, PROC, PCMTD2, SCN7A, ASB1, RPS2, KIF14, DDX50, OR9Q2, DNAJC8, KBTBD2, MADD, ADNP, IL17RC, KANSL3, NELFE, TTF1, POLK, SLC36A2, ZNF337, VPS13B, HOMER1, DHRS12, SLC35E4, CHST11, EXPH5, AS3MT, VWA7, SERPINA3, RC3H2, LRIG1, POFUT4, EFHD1, USP40, NUTM1, TCEANC2, CLDND1, ANKS6, PTPRD, CDC14B, HAVCR1, ERCC2, DHX33, PHF21A, RUFY3, EGFLAM, LEPR, ARHGEF15, RAPGEFL1, N4BP2, TRAK1, PDE11A, WNT16, SF3B4, SNX9, GNB1, RASAL2, DMAP1, ZNF248, TANK, WRNIP1, LGALS4, TUSC2, BANF1, SLC35A4, CCNH, VPS39, RHBDL1, PRMT5, EFNA1, B3GNT3, RYR2, DEAF1, PIGR, CDK14, RGS11, SMCO1, TOGARAM2, NR4A3, RASGRF2, HSD3B2, TBC1D28, MACF1, UBXN7, CDK7, TSC2, UTP6, STIL, MST1R, NAA30, NLRP4, SDCCAG8, USP36, MFHAS1, PCNX1, TXNDC16, N4BP2L2, PCDH17, NFKB2, GORASP2, TEKTL1, STRADB, CERT1, PKHD1, MTOR, ZFP36L1, PICALM, PAXIP1, CACHD1, SLC31A1, KCNN2, MAVS, GJB2, POR, GOLGA7, ACSL4, EIF6, SLC25A37, BDP1, ZNF366, TRIM68, AFDN, ACOX1, PIAS4, PDS5B, SERPINA4, ZNF512, NOTCH2, FRMPD3, COLGALT1, HRH1, TRIM37, SPTBN4, RPA3, MTG1, PRDM15, WWC3, ATP8B2, C19orf81, STAR, DNMT3A, EFHD2, LRRC51, ABCA12, RAD23B, ENO2, ZNF525, PRKAG1, FAM78A, COPB1, SLC26A11, MYORG, JAKMIP1, KANSL2, ARHGAP24, DDX24, MLIP, ARRDC4, PKN1, DBN1, UNC45A, REV3L, MLLT1, LEO1, CACNA1D, PRICKLE1, SCUBE3, RDH11, DNAH11, APOB, SAT2, TATDN2, REEP2, LRP2, TPH2, OXR1, KDM2B, FSIP2, USP28, RNF130, TTC16, C19orf33, CILP, MZF1, CEP126, RUNX1T1, ODF4, FBXW9, ZNF292, TMEM106B, SPACA4, FAT4, SSR1, PDE8A, SHE, TRPM3, CCSER2, MAST2, DCDC2, EMC8, WDR33, COL25A1, TMPRSS11A, PCDHGA11, KAT7, ADGRG4, PRPS2, NFKBIB, SEC16B, PRG3, CPQ, HKDC1, PNN, ZNF100, SLC22A15, PRKCQ, ARTN, VWA5B2, GLI3, DMP1, TMEM200A, HNRNPK, HSPG2, NOP58, ULK4, AOX1, ARHGAP20, DMXL2, G6PD, DCTN4, EXOC4, ITGAD, RRP9, FAM219B, CAMSAP2, MTFR1L, NAT10, FCRL5, EDC4, ACLY, CDC42EP1, HMCN1, ASB6, ECI2, CAB39L, PAN2, UBE2J1, PLXNB2, BTF3, METTL25, DICER1, KLHL1, RARS1, TINAGL1, ABCA3, ESF1, ELOF1, ZNF655, USP54, ITGB5, LYL1, PHF20L1, NT5C1B, PPIL4, C3AR1, GDPD3, LRP1B, OR5D14, ZNF579, PPP1R10, WDR7, DUS1L, ARAP2, EFNB2, MBTD1, GGA2, RORA, SIPA1L1, ZNF638, CSE1L, TMEM43, OR10G8, MSH2, WNK4, GRIN3B, MALRD1, ERBB2, PLXNB3, SLC5A1, ZNF227, PDPN, YEATS2, ELP4, ORC1, ZFHX4, LAMB2, BTNL8, UBN2, ALG9, MUC4, DPF2, GNPTG, UBQLN4, WWP2, KRT37, KAZN, PPEF1, USP15, NHLRC1, ACSM2B, FAM111A, DNAH17, SMC5, ADAMTS2, EGLN1, RELCH, GABRP, CRACDL, PLXNA3, SHBG, MRPS26, SLC35B2, WASHC5, PRDM4, RAD51C, FILIP1, PSMB8, EPB41L2, IFT140, BRD7, BEST1, ZNF462, RERE, IDE, TCP11, CDH15, SSH3, NKAIN2, DENND5A, C6orf15, PRCC, NRIP1, UQCRC2, MAP4K3, UMPS, GRIK2, MRPS5, FCSK, EBLN1, PRORP, SLC4A5, CHD6, TP53BP1, CEP83, GBA2, EZH2, WDR83, RSPH1, MED13L, ESRP2, MUC21, ZBTB4, RAG1, CSPP1, AKAP9, NDUFB2, HSPD1, RANBP17, OR1L3, KDM5A, ABCB11, SARS1, MYCBP2, IDUA, SFSWAP, CNGA3, ATP5MGL, ZBTB38, PTPRT, USP16, FREM1, C4orf50, SESN1, TTLL3, COL5A2, CCDC18, FAM53C, COL14A1, CFAP43, PKLR, RASSF6, HDAC4, EZH1, OR7C1, FAM161A, ARHGAP44, SIDT2, ACVR1B, SCARB1, PRSS57, ZC2HC1A, RAD51AP2, MPDU1, SLC44A3, SLC30A8, SLC25A30, MAP1B, EXOC5, TAS2R40, COL3A1, ADCY8, ZNF648, SAMD8, THAP11, NRAP, ARID1A, SAMD15, SCAF8, PPP6R3, NOM1, IL26, WDR11, EEIG1, SULF2, MCAT, EFCAB6, ACOT13, LTBP4, NICN1, CCR4, SPEG, GNPTAB, ABHD16A, EIF2B4, TGM7, COL11A1, MTMR9, ARHGAP27, TBC1D10B, RP1, FLII, RNF34, LRRC43, HOOK1, ZMYND11, USP45, CLTCL1, RPL3L, PLCB1, CHD5, COL7A1, CFAP46, TDRD9, EGR1, CAPZA2, RBBP6, SOAT2, CAMSAP1, SYBU, UTRN, TESK2, CCNB1IP1, MORC2, LIMCH1, PCK2, MIEF1, CANX, CENPC, BDH1, CAGE1, MPPE1, CSDC2, DNMT3B, ZC3HC1, AGMO, ZNF526, TTC5, EFTUD2, SHPK, STT3A, SLC38A11, MYH8, CLTC, ADAM19, TMEM18, FKRP, NXT2, ANAPC4, TRHDE, MAP3K9, SLC3A1, TRAPPC14, LTBR, BBS10, NUF2, SLC24A1, TRUB2, HLA-DQB1, LGR4, AJM1, INHBA, SLC16A4, GALM, PCDHGA6, SCAF4, RHOT1, OR8H1, RAPGEF4, CELSR3, NOP14, KNOP1, OR1Q1, ATL1, ABCA13, SPR, SLC22A17, SSC5D, TPP2, PAK4, RBP7, SELENOI, ZMAT4, RBM39, OR2A12, GCC1, IFT56, NPTN, GRK4, KIF1B, ASXL3, RND2, NUDCD3, HIC1, MYSM1, ZNF468, RABEPK, MLH3, GPANK1, KANK1, BTBD7, STON2, ITCH, FLNA, PDE1A, NRDC, ZNF778, ATP2B1, ARHGAP32, BBS12, ANKMY1, ANKEF1, TOMM34, FKBP10, SLC4A10, OPRPN, FAAP100, NEB, PHACTR2, CEP250, CA4, INHBB, C8orf90, FAM124B, SRPK2, SHFL, YBX3, CATSPER3, CHADL, CEP131, DDX47, ANOS1, ATG5, HSD3B1, GPRIN3, PIEZO1, MRPL55, NFX1, UFC1, NUP188, ACTN2, RYR3, HYOU1, CACNA1E, SPAG5, MAP2K5, OTOG, UBR5, ZNF789, EP300, CRYBG1, SRP14, GUCA1C, GZMM, SMARCA2, MC2R, FLT3, PELI3, DDX41, GPD1, SP1, SLC5A6, ZNF471, RGL4, ALDH16A1, TIGD3, ABCG2, RGSL1, GLIS1, MAPK7, MAP4K1, SDR42E1, NPC1L1, HINFP, RELB, SLFN12, SRCAP, CDH26, CCDC157, ZMYND8, TRAK2, USP37, SPATA31G1, DCBLD2, VWDE, ARHGEF4, ENC1, ERICH6B, HLA-DRB1, CCDC70, SIRAL2, PCGF1, SLC9C2, FAM161B, SEL1L, IFI35, USP14, ATP2C2, P3H1, PDHB, SLC26A4, MTMR11, ADAMTS16, RBM33, LAYN, ATRNL1, SLC26A5, SEMA4C, SULT1B1, TMPRSS11D, CD2, TRAIP, ABI3BP, TJP2, INTS1, TSC22D4, PCNX2, CCDC62, CNTN3, LRRC75B, ETFBKMT, TOPBP1, MROH1, USP34, WDR53, FOLH1, DNAAF11, CATSPERG, LNPEP, EIF2AK4, C1orf167, IFT172, ZKSCAN1, ANO9, GLDN, KLK3, LPP, GLYATL1, TNPO2, EMC10, TMEM253, RABL6, ISLR2, NCKAP5, CXXC1, HSP90B1, RFX7, TAF2, ZSWIM8, SPTBN1, POSTN, REM2, FGD2, CLASP1, CACNA1S, GTF2F1, ADD2, CCAR1, ANKRD50, AP5M1, DDX31, PCDHB12, ZBTB1, COL20A1, SLC22A7, FOXA2, GNL2, MYH14, ACTMAP, BCAS3, OR6M1, ITGB2, PEG3, KRABD3, LRRC4, ZFP28, MFSD6, ARMCX6, SPINK5, ELAVL3, STRN, EFNB3, ACVR2B, DISP3, SPAG9, VRK2, SCN10A, ZNF334, TGFBR1, FBRS, ZC3H13, SLC47A1, PDLIM2, KLHL29, MAZ, FSD2, GPSM1, GAK, MIER3, ST18, KRTAP19-7, GPR151, TICAM1, HHATL, FAM174A, MYBPC1, DSP, LINGO3, SCGB1D2, PRR16, TRIM25, ALOX12, RSBN1, NDUFA9, YPEL1, PWWP2A, TRPM1, CFAP161, ODAD3, CRHR1, AFG2A, VDR, NR2C1, RBM5, EFNA4, INCENP, OR10J5, YAP1, CRAMP1, LRTM3, FNDC1, PATL2, RASGEF1A, MEP1B, BRCA2, USP22, ALS2CL, KCNQ2, RNF213, B4GALT6, FGB, ZHX2, ATF1, FIP1L1, FASN, RNF20, NCOR2, C8A, SLITRK4, C6orf52, PABPN1L, CA9, EEA1, MEFV, KCNC4, NEDD4L, RAB10, EFCC1, WWC2, KRT8, DIP2C, SUZ12, WDFY3, BMP8B, ZBTB9, DNAH8, CDK2AP1, FOXD4, HIVEP3, SPSB3, TBC1D23, SIRT3, UNG, DDX19B, SDK1, SPATA31D1, DDX10, ACSS1, LDB3, RASAL1
